Gene lists read by software from the paper's tables and supplementary files (Rummagene). Names were converted to human gene symbols, whatever the organism studied; row order is not kept.

Genes (6): TBP GAPDH PPIG CDKN2A HSPA1A UBC
Column: 41598_2022_22993_MOESM1_ESM.docx-0-Gene_symbol; 41598_2022_Article_22993.nxml--Gene
Caption: were taken from previous studies18,19 or designed with PrimerBLAST tool20 as indicated in Table **S1**  Supplementary Information

Genes (5): PPIG GAPDH CDKN2A UBC HSPA1A
Column: 41598_2022_Article_22993.nxml--Full_dataset; 41598_2022_Article_22993.nxml--A_sativa_P_graminis; 41598_2022_Article_22993.nxml--A_sativa_P_graminis_1; 41598_2022_Article_22993.nxml--Pg4_oatline; 41598_2022_Article_22993.nxml--Kasztan_cultivar
Caption: According to the comprehensive rankings (Table **3**)  Comprehensive rankings generated for analysed datasets based on the results obtained with four algorithms. Reference genes recommended for RT-q PCR data normalization are shown in boldHNREF1AEIF4AARFHSP70UBCGAPDHTUACYP

Paper: PMC9626582
